Gene lists read by software from the paper's tables and supplementary files (Rummagene). Names were converted to human gene symbols, whatever the organism studied; row order is not kept.

Genes (17): AGR2 CHD4 CTCF CUL1 CUL5 DHX9 DYRK2 ITGA4 MATR3 MED12 PINK1 RPA2 RPS6KB2 SYNCRIP TAF15 YBX1 YY1
Column: cancers-14-03820.nxml--Interactor
Caption: BioGrid and IntAct databases, we have identified interactors common to DDX3X and DDX5. Below (**Table 3**)  Selected common interactors of DDX3X and DDX5 and their roles in tumorigenesisRPA2CTCFDHX9CUL1CUL5YBX1RPS6KB2AGR2YY1CHD4TAF15MATR3DYRK2PINK1SYNCRIPITGA4MED12CNEPA

Paper: PMC9367324
